Paper: PMC4429505
Source: Rummagene, which extracts columns of genes from supplementary tables. Genes are given as human symbols even where the study used another organism, and not in the table's order.

Column: 12885_2015_Article_1336.nxml--PG
Caption: control healthy tissue using empirically validated, pre-selected antibodies against each of the PGs (Figure **2**)  Patterns of the in situ distribution of PGs in HNSCC lesions (% of cases)GPC1GPC3GPC4GPC6SDC1SDC2SDC3SDC4NG2/CSPG4
Genes (8): GPC1, GPC3, GPC4, GPC6, SDC1, SDC2, SDC3, SDC4
